Gene lists read by software from the paper's tables and supplementary files (Rummagene). Names were converted to human gene symbols, whatever the organism studied; row order is not kept.

Genes (127): ABCF2 ADGRE5 AHCY ALCAM ATAD2 ATP2A2 BAP1 BSG BUB3 CAPN1 CARD10 CCDC124 CD63 CDC5L CGAS CSE1L DDX47 DDX6 DHX30 DHX36 DIDO1 DNAJA1 EFTUD2 EIF2S2 EIF3A EIF4H EIF5B EMSY EVPL EXOSC10 EXOSC3 FAF1 FBL FEN1 FOXK1 FSCN1 FUBP3 FUS GNL3 H1-0 H1-10 HCFC1 HNRNPDL HNRNPUL1 IRAK1 JAKMIP1 KCNC2 KIF3B KLHL22 LCN2 LIG3 LRRFIP2 MAT2A MCM3 MKI67 MPG MSR1 MX2 MXRA5 NAGK NCBP3 NIFK NOL6 NOP58 NUP153 NUP155 NUP205 NUP62 PA2G4 PCBP1 PFKFB2 PIP PKP2 PPP1CA PPP1R12A PRKCD PRKDC PSMC1 PSMC5 PSMD2 PURA RAE1 RBM12B RBM27 RPL14 RPL6 RPN2 RPS8 RTCB RUVBL1 RUVBL2 S100A16 SART1 SEC23IP SEC24B SEPTIN9 SF3A2 SF3B3 SF3B4 SLC25A3 SNRNP200 SPATS2 SRP68 STAU1 TACSTD2 TARDBP THAP11 TMEM209 TRA2A TRIP11 TXN UBAP2L UPF1 UQCRC2 USP10 VDAC2 VWA3B WDR3 WDR43 WDR5 WDR82 WFDC12 YTHDC1 ZC3H11A ZC3HAV1 ZFR ZNF326
Column: 41419_2024_6589_MOESM2_ESM.xlsx-221_proteins_specifically_pulle-Gene_names

Paper: PMC10995196
